Paper: PMC2807618
Gene lists read by software from the paper's tables and supplementary files (Rummagene). Names were converted to human gene symbols, whatever the organism studied; row order is not kept.

Column: v1.xml-Table_1-Gene_ID
Genes (6): BGLAP COMP IBSP LPL LUM RUNX2
